Paper: PMC11254723 (part 1 of 2)
Gene lists read by software from the paper's tables and supplementary files (Rummagene). Names were converted to human gene symbols, whatever the organism studied; row order is not kept.

Column: mmc5.xlsx-DEG_UQCRC1-kd-Ensembl_ID
Genes (1567): AAAS AACS AAMP AAR2 AASDHPPT AASS ABCB9 ABCC1 ABCC4 ABCD1 ABCE1 ABHD11 ABHD17B ABT1 ACAT2 ACBD3 ACIN1 ACLY ACOT4 ACSBG1 ACSL1 ACTL6A ACTR1A ACTR3B ACTR6 ACTR8 ADAM17 ADAR ADCK1 ADCY6 ADGRL1 ADRA1B AFAP1 AFDN AGK AGMAT AGO2 AGPAT2 AGPAT4 AGRN AHNAK2 AIF1L AIFM1 AKAP13 AKAP8 AKIRIN1 AKT1S1 ALAS1 ALDH2 ALG1 ALG13 ALG14 ALG8 ALKBH1 ALKBH8 ALMS1 ALX1 ALYREF AMZ2 ANAPC2 ANAPC4 ANGEL2 ANKEF1 ANKIB1 ANKRD40 ANOS1 ANP32E ANTXR1 ANXA4 AP1G1 AP3D1 AP4B1 AP5B1 AP5S1 APAF1 APH1A AQR ARAF ARF3 ARFGAP2 ARFGEF1 ARHGAP19 ARHGAP45 ARHGEF26 ARHGEF40 ARID1B ARID4A ARL6IP4 ARMC6 ARMCX5 ARMH3 ASAH1 ASCC3 ASPH ATG101 ATG16L1 ATG4A ATG5 ATIC ATL2 ATP11A ATP13A1 ATP13A2 ATP2B1 ATP2B4 ATP5F1E ATP5MF-PTCD1 ATP6V0A1 ATP6V0D1 ATP6V1C1 ATP9A ATPSCKMT ATXN7L3B B4GALT5 BAD BAIAP2L1 BARX1 BAZ2B BCAP29 BCAP31 BCKDK BCL7B BCS1L BDP1 BGN BIRC5 BLCAP BLMH BLVRA BMAL2 BMI1 BMP1 BNIP1 BPNT2 BRD4 BRD9 BRIX1 BRK1 BROX BTF3 BUD13 C12orf57 C17orf75 C19orf12 C19orf44 C1QBP C1orf198 C3orf38 C5orf34 C6orf47 CACHD1 CACYBP CALR CAPZA1 CARNMT1 CASC3 CASK CBFB CBR1 CBX2 CBX3 CC2D1B CCDC12 CCDC127 CCDC137 CCDC167 CCDC43 CCDC51 CCDC82 CCDC86 CCDC92 CCN3 CCNB1 CCNB1IP1 CCNDBP1 CCNJL CCNK CCNYL1 CCSER2 CCT3 CCT4 CCT8 CD320 CD63 CDC123 CDC23 CDC25A CDC42BPB CDC5L CDC73 CDCA5 CDK12 CDK5RAP1 CDK8 CDKAL1 CENPO CENPT CEP83 CERK CERT1 CFAP263 CFAP36 CFAP97 CHAC2 CHCHD3 CHCHD4 CHCHD7 CHD9 CHEK1 CHMP1A CHN1 CHURC1-FNTB CIAPIN1 CINP CISD2 CKAP5 CKS1B CLCN3 CLCN5 CLINT1 CLIP4 CLN6 CLNS1A CLP1 CLPB CLPTM1 CLPTM1L CLSTN1 CLTC CMTM8 CMTR1 CMTR2 CNIH1 CNN3 CNOT3 CNOT7 COA7 COL27A1 COL4A4 COMMD2 COMMD6 COMT COP1 COPE COPRS COPS3 COPS7B COQ2 COQ3 COQ5 COQ7 COX10 COX16 COX18 COX19 COX7A2L CPOX CPPED1 CREBBP CREG1 CREG2 CRLF3 CRTC1 CRYAB CRYZ CS CSDC2 CSDE1 CSE1L CSGALNACT1 CTBP2 CTCF CTNNA1 CTSB CTXN1 CWC22 CYB5R3 CYLD CYP2S1 CYP51A1 DAAM1 DAP3 DARS2 DBR1 DCAF1 DCAF13 DCAF4 DCAF5 DCPS DCTN1 DCTN4 DCTPP1 DDRGK1 DDX19B DDX20 DDX24 DDX31 DDX46 DDX51 DDX54 DDX6 DDX60 DEMA1 DENND1A DEPDC7 DEPTOR DFFA DHCR7 DHODH DHRSX DHX15 DHX32 DHX33 DHX37 DIAPH1 DIXDC1 DKC1 DLD DMAC2 DMPK DNAJA1 DNAJA3 DNAJB11 DNAJC6 DNAJC7 DNAL4 DNM1L DNM2 DNPEP DOCK5 DOCK6 DOCK9 DOK3 DPH1 DPY30 DRAM1 DRC8 DRG1 DROSHA DTWD2 DTX2 DUS2 DUS4L DVL3 DYNC1LI2 EARS2 ECHS1 ECSIT EDC3 EDEM3 EEF1A2 EEF1E1 EFTUD2 EGLN1 EHBP1L1 EI24 EIF1AD EIF1AX EIF2AK4 EIF2B2 EIF2S1 EIF3B EIF3D EIF3K EIF4A1 EIF4E2 EIF4G1 EIF5A EIF5AL1 EIF5B EIPR1 ELAC2 ELL ELOC ELP1 ELP5 ELP6 EMC10 EMD EMG1 ENOPH1 ENOX2 ENSA ENTPD7 ENY2 EPC1 EPN1 EPS15 ERAL1 ERCC1 ERCC6L ERG28 ERGIC2 ERH ESS2 ESYT2 ETV6 EVA1B EWSR1 EXOC6 EXOC7 EXOSC5 EXOSC8 EXTL3 FAABTP FAAP100 FABP5 FAF2 FAIM FAM114A1 FAM120A FAM13C FAM168B FAM193A FAM20B FAM216A FAM217B FAM219A FAM32A FAM89B FAM91A1 FAN1 FAR1 FARSA FARSB FAS FASTKD3 FASTKD4 FASTKD5 FAU FBL FBXL14 FBXL17 FBXO28 FBXO7 FBXW7 FCHSD2 FEM1A FGFR4 FH FHIP2B FIS1 FITM2 FKBP14 FKBP15 FLAD1 FOXC1 FOXF2 FOXJ2 FOXM1 FOXP4 FOXRED2 FSAF1 FSTL1 FTSJ3 FUBP3 FXN FZD6 G3BP1 G6PD GAL GALE GALNT2 GALNT7 GATAD2A GATB GATC GBE1 GBP3 GCC2 GCDH GCNT2 GCSH GDAP1 GDI2 GEM GEMIN5 GEMIN6 GEN1 GFPT1 GFPT2 GINS3 GLE1 GLIS2 GLYCTK GMIP GNA13 GNAI1 GNAI3 GNB5 GNE GNPAT GNPDA1 GOLGA1 GOLGA4 GOLIM4 GOT2 GPN2 GPN3 GPR156 GPR176 GPRASP3 GREM1 GRK6 GSKIP GSN GSTM3 GSTM4 GTF2B GTF2H2 GTF2H4 GTF3C5 GTPBP10 GTPBP3 GTPBP4 GTPBP6 GULP1 GYS1 H1-2 H3-3B H3-5 HACL2 HCFC1 HCN2 HDAC3 HDGF HDHD5 HEATR1 HEATR6 HEBP1 HEMK2 HERC5 HES4 HGH1 HINT1 HINT3 HIPK2 HMBOX1 HMBS HMGA1 HMGB1 HMGCR HMGCS1 HMGN2 HMMR HMX3 HNRNPA1 HNRNPA1L3 HNRNPA2B1 HNRNPAB HNRNPD HNRNPH1 HNRNPL HNRNPU HNRNPUL2 HOXC9 HRH1 HSBP1 HSD17B12 HSD17B7 HSD17B8 HSDL1 HSP90AA1 HSP90AB1 HSPA4 HSPA4L HSPB3 HSPBP1 HSPD1 HSPH1 HTATIP2 HTATSF1 HTRA2 IAH1 IARS2 IBA57 IDE IDH3B IDI1 IER5L IFI16 IFI30 IFI44 IFIT1 IFIT2 IFIT3 IFRD2 IFT52 IFT56 IFT74 IGFBP6 IL13RA1 IL15 IL15RA IL17RA IL27RA ILF2 IMP4 ING3 INPP1 INPP5B INPP5F INTS1 INTS2 INTS4 INTS5 INTS7 IPO11 IPO7 IQSEC1 IRAK2 IREB2 ISCA1 ISG15 ISOC1 ISOC2 ITFG2 ITGA6 ITPA ITPR3 ITSN2 JADE2 JARID2 JPT2 KANSL2 KANSL3 KAT5 KAT6B KAT7 KATNAL1 KATNB1 KATNBL1 KCNJ12 KCNK15 KCTD7 KDELR1 KDM2A KDM3A KDM5B KDM5C KDM8 KGD4 KHDRBS3 KIAA0232 KIAA0586 KICS2 KIDINS220 KIF13A KIF16B KIF18A KIF3A KIF3B KIF5B KIF7 KIF9 KLC2 KLHL12 KLHL26 KMT5B KPNA1 KPNA2 KPNB1 KRABD4 KRT8 KXD1 L1CAM L3MBTL2 LAMC3 LAMTOR5 LAP3 LAPTM4A LAPTM4B LARP1 LARP7 LAS1L LBHD1 LDLR LDLRAD3 LEO1 LETM1 LGALS8 LGR4 LIAS LIG3 LIN7C LOC122539214 LOXL4 LPGAT1 LRIF1 LRP10 LRPPRC LRRC1 LRRC40 LRRC41 LRRC42 LRRC57 LRRC8C LRRC8D LRRD1 LSG1 LSM1 LSM2 LUC7L LUC7L2 LYRM4 LYRM7 LZIC MACF1 MAD2L1BP MAGEA3 MAGEA6 MAGI1 MAIP1 MAN1B1 MAN2B2 MAOA MAOB MAP2K3 MAP2K7 MAP3K20 MAP4K3 MAP7D1 MAPK1IP1L MARCHF7 MARK1 MARK2 MARK4 MAST2 MATR3 MAZ MB21D2 MBLAC1 MBTPS2 MCFD2 MCM3AP MCTP1 MCUB MDP1 ME2 MED21 MED24 MED26 MED8 MEPCE MEST METTL1 METTL13 METTL16 METTL8 MFSD2B MFSD8 MGAT4B MGAT5B MGMT MGRN1 MGST3 MICAL1 MICALL2 MICB MICU2 MIDN MIER1 MINDY2 MKLN1 MLF1 MLLT1 MMP14 MMP17 MOB4 MOCS2 MON1B MPDU1 MPP7 MPPED2 MPV17L2 MPZL3 MRM3 MRPL13 MRPL19 MRPL2 MRPL21 MRPL22 MRPL27 MRPL3 MRPL30 MRPL32 MRPL33 MRPL39 MRPL4 MRPL42 MRPL44 MRPL46 MRPL48 MRPL49 MRPL50 MRPL58 MRPS11 MRPS18A MRPS2 MRPS22 MRPS23 MRPS28 MRPS33 MRPS34 MRPS7 MRPS9 MRRF MSL3 MT1A MTDH MTERF1 MTG2 MTIF2 MTNAP1 MTR MTREX MTX1 MTX3 MXD1 MYBBP1A MYG1 MYO1E MYOCD N4BP3 NAA25 NAA50 NAF1 NAGPA NAIF1 NAP1L4 NAT10 NBN NCOA5 NCOA6 NCOA7 NDUFA1 NDUFA3 NDUFA5 NDUFA9 NDUFAF1 NDUFAF8 NDUFB3 NECAB3 NEK6 NELFB NELFCD NEU1 NFE2L2 NFKBIL1 NFRKB NHERF2 NHP2 NIP7 NIT2 NKIRAS1 NKRF NLE1 NLN NLRX1 NME1 NME1-NME2 NME6 NMT1 NNMT NOB1 NOC4L NOD1 NOL11 NOL7 NOL8 NOLC1 NOP14 NOP2 NOP56 NOSIP NPLOC4 NPM1 NPRL3 NR1H2 NR2C2AP NR2F2 NR3C1 NRDE2 NRF1 NRGN NSA2 NSDHL NSF NSMAF NSMCE2 NSMCE4A NSMF NSUN2 NUCLEOLIN NUDT17 NUFIP1 NUP107 NUP133 NUP188 NUP205 NUP35 NUP43 NUP93 NUP98 OASL OAZ3 ODF2 OGDH OGFOD2 OLR1 OPA3 OPN3 OPTN ORC6 OSBPL11 OSTF1 OTUB1 OTUD6B OTULINL P2RX5 PA2G4 PABIR1 PABPC1 PAFAH1B1 PAFAH1B2 PAFAH2 PAK1 PAK4 PAM PAOX PAPOLA PAPOLG PARVB PBK PBLD PBRM1 PCF11 PCGF3 PCGF5 PCNX1 PCNX3 PDCD10 PDCL PDHA1 PDP2 PDS5A PDSS1 PDZD8 PELP1 PES1 PEX11B PEX13 PFAS PGGT1B PGK1 PHACTR2 PHB1 PHB2 PHC2 PHF1 PHF20L1 PHLDB2 PHRF1 PIAS2 PIEZO2 PIGP PIK3C2B PIK3CA PINK1 PIP4P1 PITPNM3 PKM PLAA PLBD1 PLD6 PLEKHA2 PLEKHG2 PLEKHJ1 PLK1 PLOD2 PLPP1 PLTP PLXND1 PMF1 PMP22 PMS2 PNPO POC5 POGLUT1 POLDIP2 POLDIP3 POLE3 POLG POLR1A POLR2C POLR2G POLR3H POLR3K POMK POP1 POR PPAN PPARD PPID PPIL2 PPL PPP1R11 PPP1R15B PPP1R2 PPP1R7 PPP2R5D PPP3R1 PPP5C PPP6R1 PRDX3 PRDX5 PRDX6 PRELID3A PREPL PRKAA1 PRKAR2A PRMT2IP PRMT5 PROC PROCR PROS1 PRPF18 PRPF19 PRPF3 PRPF6 PRPS1 PRPS1L1 PRPSAP2 PRR11 PRR5L PRRG1 PRUNE2 PSAP PSEN2 PSMA3 PSMA4 PSMA5 PSMA6 PSMC2 PSMC5 PSMD10 PSMD11 PSMD12 PSMD3 PSMD4 PSME3 PTBP1 PTCD1 PTGES2 PTGES3 PTGR3 PTK7 PTMA PTPN23 PTPN9 PTPRJ PUDP PUF60 PUS7 QRICH1 QSOX2 QTRT1 RAB11FIP3 RAB11FIP5 RAB18 RAB1B RAB8B RABGGTA RABGGTB RABL3 RABL6 RAC2 RAD50 RAD51 RAE1 RALGPS2 RAN RANBP2 RAVER1 RBAK-RBAKDN RBCK1 RBIS RBM10 RBM17 RBM25 RBM28 RBM39 RBMX RBMXL1 RCE1 RDH11 RECK REEP5 RELL1 RENBP REX1BD RFXANK RHBDD3 RHBDF2 RINT1 RIOK1 RMC1 RNASET2 RNF111 RNF144A RNF146 RNF150 RNF215 RNF34 RNF40 RNF6 RNFT1 RNPS1 ROMO1 RPAP1 RPF1 RPL17 RPL17-C18orf32 RPL18A RPL22L1 RPL38 RPL6 RPL7L1 RPP30 RPP38 RPP40 RPS10 RPS24 RPS26 RPS4X RPS5 RPS9 RPSA RPUSD4 RRAS RRM2 RSBN1L RSL1D1 RSPH9 RSRC2 RTCB RTF2 RTL8C RTN4IP1 RUFY1 RUMY2 RUMY4 RXYLT1 S1PR5 SACK1B SAFB SAMD9 SANBR SAP130 SARNP SARS2 SART1 SART3 SBF1 SCAF8 SCAMP3 SCAMP4 SCHIP1 SCLT1 SCO1 SCRN1 SDE2 SDHC SEC23A SEC24D SEC31A SEH1L SELENOI SELENOT SEMA3D SEMA6B SENP6 SEPHS1 SEPTIN10 SERBP1 SERGEF SERINC2 SETMAR SF1 SF3B2 SFPQ SFXN3 SGMS1 SGPP1 SH3BGRL SH3GLB1 SHQ1 SIAH1 SINHCAF SIRAL1 SIRT7 SKA3 SKAP2 SLC10A7 SLC12A2 SLC12A4 SLC1A3 SLC22A5 SLC23A2 SLC25A16 SLC25A17 SLC25A20 SLC25A22 SLC25A38 SLC29A3 SLC2A8 SLC30A1 SLC31A1 SLC35A2 SLC35B3 SLC35B4 SLC35C1 SLC35D2 SLC35D4 SLC35F2 SLC38A5 SLC38A6 SLC38A9 SLC3A1 SLC41A1 SLC44A2 SLC52A2 SLC5A6 SLC6A15 SLC6A18 SLCO1B3 SLCO1B3-SLCO1B7 SLX4 SMAP2 SMARCA5 SMARCD1 SMC5 SMCO4 SMG8 SMIM13 SMIM15 SMIM7 SNN SNRNP25 SNRNP70 SNRPA SNRPB SNRPD3 SNRPE SNRPN SNU13 SNUPN SNURF SNX22 SNX5 SNX8 SOD1 SORD SOX17 SP2 SPAG7 SPAG9 SPATA21 SPATC1L SPCS2 SPECC1 SPEG SPEN SPHK2 SPNS1 SPOUT1 SPR SPRYD7 SQLE SQOR SRCAP SRP14 SRP68 SRPK2 SRRT SSC4D SSC5D SSRP1 ST20-MTHFS ST3GAL2 STEAP3 STIM2 STIP1 STK11IP STK26 STOML1 STS SUGP1 SUPT16H SUPT20H SUPV3L1 SURF2 SYNCRIP SYNJ2BP SYPL1 SYTL5 SZRD1 TACO1 TAF1D TAF3 TAF6L TAPT1 TARBP2 TARDBP TARS2 TASOR2 TATDN1 TBC1D12 TBC1D2B TBL2 TBL3 TBX3 TCP1 TCTN3 TDG TDRD7 TEFM TEN1 TENT4B TERF1 TFAM TFAP4 TFB1M TFB2M TFCP2 TFE3 TFPI2 TFRC TGFBR2 THAP1 THAP10 THAP2 THOC1 THOC3 THOC6 THRB THUMPD1 TICAM1 TIMCC TIMM17A TIMM21 TIMM22 TIMM50 TIPIN TMA16 TMCC2 TMED1 TMED7-TICAM2 TMEM11 TMEM115 TMEM150A TMEM177 TMEM181 TMEM183A TMEM184B TMEM192 TMEM254 TMEM33 TMEM38B TMEM41A TMEM47 TMEM53 TMEM79 TMEM87B TMEM9B TMX1 TNC TNPO2 TNRC6B TOMM20 TOMM34 TOMM6 TOR1AIP1 TPGS2 TPI1 TPRG1L TRA2A TRA2B TRAIP TRAPPC12 TRAPPC5 TRIAP1 TRIM14 TRIM39-RPP21 TRIM59 TRMT1L TRMT2B TRPM4 TRUB1 TRUB2 TSC1 TSC22D4 TSFM TSHZ1 TSLIG3B TSN TSNAX TSPAN14 TSPAN31 TSR1 TTC7B TTC8 TTF1 TTLL12 TTLL4 TTLL7 TUFM TULP3 TULP4 TYMP U2AF2 UBA1 UBA2 UBA52 UBA6 UBAP2 UBE2B UBE2I UBE2L3 UBE2Q2 UBE2V1 UBE2Z UBE3C UBE4A UBIAD1 UBR3 UBXN8 UPF1 UQCC3 UQCRC1 URGCP-MRPS24 UROS USE1 USP16 USP36 USP39 USP53 USP6NL UTP15 UTP18 UTP25 UTP4 VAMP7 VAPB VARS1 VCP VDAC3 VGLL3 VPS25 VPS29 VPS35 VPS35L VPS53 VPS54 VPS72 VSIR WARS2 WBP11 WBP4 WDCP WDFY2 WDFY3 WDR12 WDR13 WDR18 WDR3 WDR33 WDR36 WDR44 WDR74 WDR77 WDR83 WLS WNT10B WNT3 WTAP WWP2 XBP1 XK XPC XPNPEP3 XPO1 XPO4 XPO5 XRCC4 XRCC6 XRN2 XXYLT1 YBEY YBX3 YDJC YJU2 YPEL5 YTHDC1 YTHDF3 YWHAE ZACN ZBTB12 ZBTB21 ZBTB3 ZBTB41 ZBTB43 ZBTB9 ZC3H13 ZC3H14 ZC3H18 ZC3H4 ZC3HC1 ZCCHC24 ZDHHC3 ZDHHC9 ZFAND3 ZFAND5 ZFP64 ZFYVE1 ZHX2 ZHX3 ZMAT2 ZMAT3 ZMYND11 ZNF106 ZNF112 ZNF121 ZNF133 ZNF181 ZNF189 ZNF195 ZNF200 ZNF202 ZNF207 ZNF280C ZNF32 ZNF326 ZNF331 ZNF358 ZNF37A ZNF384 ZNF414 ZNF484 ZNF518A ZNF526 ZNF530 ZNF544 ZNF556 ZNF653 ZNF655 ZNF689 ZNF696 ZNF74 ZNF749 ZNF841 ZNF92 ZSCAN12 ZSCAN21 ZSCAN22 ZSWIM3 ZSWIM8

Column: mmc5.xlsx-DEG_UQCRC1-kd-Gene_Symbol
Genes (1586): AAAS AACS AAMP AAR2 AASDHPPT AASS ABCB9 ABCC1 ABCC4 ABCD1 ABCE1 ABHD11 ABHD17B ABT1 ACAT2 ACBD3 ACIN1 ACLY ACOT4 ACSBG1 ACSL1 ACTL6A ACTR1A ACTR3B ACTR6 ACTR8 ADAM17 ADAR ADCK1 ADCY6 ADGRL1 ADRA1B AFAP1 AFDN AGK AGMAT AGO2 AGPAT2 AGPAT4 AGRN AHNAK2 AIF1L AIFM1 AKAP13 AKAP8 AKIRIN1 AKT1S1 ALAS1 ALDH2 ALG1 ALG13 ALG14 ALG8 ALKBH1 ALKBH8 ALMS1 ALX1 ALYREF AMZ2 ANAPC2 ANAPC4 ANGEL2 ANKEF1 ANKIB1 ANKRD40 ANOS1 ANP32E ANTXR1 ANXA4 AP1G1 AP3D1 AP4B1 AP5B1 AP5S1 APAF1 APH1A AQR ARAF ARF3 ARFGAP2 ARFGEF1 ARHGAP19 ARHGAP42 ARHGAP45 ARHGEF26 ARHGEF40 ARID1B ARID4A ARL6IP4 ARMC6 ARMCX5 ARMH3 ASAH1 ASCC3 ASPH ATG101 ATG16L1 ATG4A ATG5 ATIC ATL2 ATP11A ATP13A1 ATP13A2 ATP2B1 ATP2B4 ATP5F1E ATP5MF-PTCD1 ATP6V0A1 ATP6V0D1 ATP6V1C1 ATP9A ATPSCKMT ATXN7L3B B4GALT5 BAD BAIAP2L1 BARX1 BAZ2B BCAP29 BCAP31 BCKDK BCL7B BCS1L BDP1 BGN BIRC5 BLCAP BLMH BLVRA BMAL2 BMI1 BMP1 BNIP1 BOP1 BORCS8-MEF2B BPNT2 BRD4 BRD9 BRIX1 BRK1 BROX BTF3 BUD13 C12orf57 C17orf75 C19orf12 C19orf44 C1QBP C1orf198 C2orf15 C3orf38 C5orf34 C6orf47 CACHD1 CACYBP CALR CAPZA1 CARNMT1 CASC3 CASK CBFB CBR1 CBX2 CBX3 CC2D1B CCDC12 CCDC127 CCDC137 CCDC167 CCDC43 CCDC51 CCDC82 CCDC86 CCDC92 CCNB1 CCNB1IP1 CCNDBP1 CCNJL CCNK CCNYL1 CCSER2 CCT3 CCT4 CCT8 CD320 CD63 CDC123 CDC23 CDC25A CDC42BPB CDC5L CDC73 CDCA5 CDK12 CDK5RAP1 CDK8 CDKAL1 CENPO CENPT CEP83 CERK CERT1 CFAP263 CFAP36 CFAP97 CHAC2 CHCHD3 CHCHD4 CHCHD7 CHD9 CHEK1 CHMP1A CHN1 CHURC1-FNTB CIAPIN1 CINP CISD2 CKAP5 CKS1B CLCN3 CLCN5 CLINT1 CLIP4 CLN6 CLNS1A CLP1 CLPB CLPTM1 CLPTM1L CLSTN1 CLTC CMTM8 CMTR1 CMTR2 CNIH1 CNN3 CNOT3 CNOT7 COA7 COL27A1 COL4A4 COMMD2 COMMD6 COMT COP1 COPE COPRS COPS3 COPS7B COQ2 COQ3 COQ5 COQ7 COX10 COX16 COX18 COX19 COX7A2L CPOX CPPED1 CREBBP CREG1 CREG2 CRIP1 CRLF3 CRTC1 CRYAB CRYBG3 CRYZ CS CSDC2 CSDE1 CSE1L CSGALNACT1 CTBP2 CTCF CTNNA1 CTSB CTXN1 CWC22 CYB5R3 CYFIP1 CYLD CYP2S1 CYP51A1 DAAM1 DAP3 DARS2 DBR1 DCAF1 DCAF13 DCAF4 DCAF5 DCPS DCTN1 DCTN4 DCTPP1 DDRGK1 DDX19B DDX20 DDX24 DDX31 DDX46 DDX51 DDX52 DDX54 DDX6 DDX60 DEMA1 DENND1A DEPDC7 DEPTOR DFFA DHCR7 DHODH DHRSX DHX15 DHX32 DHX33 DHX37 DIAPH1 DIXDC1 DKC1 DLD DMAC2 DMPK DNAJA1 DNAJA3 DNAJB11 DNAJC6 DNAJC7 DNAL4 DNM1L DNM2 DNPEP DOCK5 DOCK6 DOCK9 DOK3 DPH1 DPY30 DRAM1 DRC8 DRG1 DROSHA DTWD2 DTX2 DUS2 DUS4L DVL3 DYNC1LI2 EARS2 ECHS1 ECSIT EDC3 EDEM3 EEF1A2 EEF1E1 EFTUD2 EGLN1 EHBP1L1 EI24 EIF1AD EIF1AX EIF2AK4 EIF2B2 EIF2S1 EIF3B EIF3D EIF3K EIF4A1 EIF4E2 EIF4G1 EIF5A EIF5AL1 EIF5B EIPR1 ELAC2 ELL ELOC ELP1 ELP5 ELP6 EMC10 EMD EMG1 ENOPH1 ENOX2 ENSA ENTPD7 ENY2 EPC1 EPN1 EPS15 ERAL1 ERCC1 ERCC6L ERG28 ERGIC2 ERH ESS2 ESYT2 ETV6 EVA1B EWSR1 EXOC6 EXOC7 EXOSC5 EXOSC8 EXTL3 F8A1 F8A3 FAABTP FAAP100 FABP5 FAF2 FAIM FAM114A1 FAM120A FAM13C FAM168B FAM193A FAM20B FAM216A FAM217B FAM219A FAM32A FAM89B FAM91A1 FAN1 FAR1 FARSA FARSB FAS FASTKD3 FASTKD4 FASTKD5 FAU FBL FBXL14 FBXL17 FBXO28 FBXO7 FBXW7 FCHSD2 FEM1A FGFR4 FH FHIP2B FIS1 FITM2 FKBP14 FKBP15 FLAD1 FMC1-LUC7L2 FOXC1 FOXF2 FOXJ2 FOXM1 FOXP4 FOXRED2 FSAF1 FSTL1 FTSJ3 FUBP3 FXN FZD6 G3BP1 G6PD GABRQ GAL GALE GALNT2 GALNT7 GATAD2A GATB GATC GBE1 GBP3 GCC2 GCDH GCNT2 GCSH GDAP1 GDI2 GEM GEMIN5 GEMIN6 GEN1 GFPT1 GFPT2 GINS3 GLE1 GLIS2 GLYCTK GMIP GNA13 GNAI1 GNAI3 GNB5 GNE GNPAT GNPDA1 GOLGA1 GOLGA4 GOLIM4 GOT2 GPN2 GPN3 GPR156 GPR176 GPRASP3 GREM1 GRK6 GSE1 GSKIP GSN GSTM3 GSTM4 GTF2B GTF2H2 GTF2H4 GTF3C5 GTPBP10 GTPBP3 GTPBP4 GTPBP6 GULP1 GYS1 H1-2 H2BC9 H3-3B H3-5 HACL2 HCFC1 HCN2 HDAC3 HDGF HDHD5 HEATR1 HEATR6 HEBP1 HEMK2 HERC5 HES4 HGH1 HINT1 HINT3 HIPK2 HMBOX1 HMBS HMGA1 HMGB1 HMGCR HMGCS1 HMGN2 HMMR HMX3 HNRNPA1 HNRNPA1L3 HNRNPA2B1 HNRNPAB HNRNPD HNRNPH1 HNRNPL HNRNPU HNRNPUL2 HOXC9 HRH1 HSBP1 HSD17B12 HSD17B7 HSD17B8 HSDL1 HSP90AA1 HSP90AB1 HSPA4 HSPA4L HSPB3 HSPBP1 HSPD1 HSPH1 HTATIP2 HTATSF1 HTRA2 IAH1 IARS2 IBA57 IDE IDH3B IDI1 IER5L IFI16 IFI30 IFI44 IFIT1 IFIT2 IFIT3 IFRD2 IFT52 IFT56 IFT74 IGFBP6 IL13RA1 IL15 IL15RA IL17RA IL27RA ILF2 IMP4 ING3 INPP1 INPP5B INPP5F INTS1 INTS2 INTS4 INTS5 INTS7 IPO11 IPO7 IQSEC1 IRAK2 IREB2 ISCA1 ISG15 ISOC1 ISOC2 ITFG2 ITGA6 ITPA ITPR3 ITSN2 JADE2 JARID2 KANSL2 KANSL3 KAT5 KAT6B KAT7 KATNAL1 KATNB1 KATNBL1 KCNJ12 KCNK15 KCTD7 KDELR1 KDM2A KDM3A KDM5B KDM5C KDM8 KGD4 KHDRBS3 KIAA0232 KIAA0586 KICS2 KIDINS220 KIF13A KIF16B KIF18A KIF3A KIF3B KIF5B KIF7 KIF9 KLC2 KLHL12 KLHL26 KMT5B KPNA1 KPNA2 KPNB1 KRABD4 KRT8 KXD1 L1CAM L3MBTL2 LAMC3 LAMTOR5 LAP3 LAPTM4A LAPTM4B LARP1 LARP7 LAS1L LCOR LDLR LDLRAD3 LEO1 LETM1 LGALS8 LGR4 LIAS LIG3 LIN7C LOXL4 LPGAT1 LRIF1 LRP10 LRPPRC LRRC1 LRRC40 LRRC41 LRRC42 LRRC57 LRRC8C LRRC8D LRRD1 LSG1 LSM1 LSM2 LUC7L LYRM4 LYRM7 LZIC MACF1 MAD2L1BP MAGEA3 MAGEA6 MAGI1 MAN1B1 MAN2B2 MAOA MAOB MAP2K3 MAP2K7 MAP3K20 MAP4K3 MAP7D1 MAPK1IP1L MARK1 MARK2 MARK4 MAST2 MATR3 MAZ MB21D2 MBLAC1 MBTPS2 MCFD2 MCM3AP MCTP1 MCUB MDP1 ME2 MED21 MED24 MED26 MED8 MEF2B MEPCE MEST METTL1 METTL13 METTL16 METTL8 MFSD2B MFSD8 MGAT4B MGAT5B MGMT MGRN1 MGST3 MICAL1 MICALL2 MICB MICU2 MIDN MIER1 MINDY2 MKLN1 MLF1 MLLT1 MMP14 MMP17 MOB4 MOCS2 MON1B MPDU1 MPP7 MPPED2 MPV17L2 MPZL3 MRM3 MRPL13 MRPL19 MRPL2 MRPL21 MRPL22 MRPL27 MRPL3 MRPL30 MRPL32 MRPL33 MRPL39 MRPL4 MRPL42 MRPL44 MRPL46 MRPL48 MRPL49 MRPL50 MRPL58 MRPS11 MRPS17 MRPS18A MRPS2 MRPS22 MRPS23 MRPS28 MRPS33 MRPS34 MRPS7 MRPS9 MRRF MSL3 MT1A MTDH MTERF1 MTG2 MTIF2 MTNAP1 MTR MTREX MTX1 MTX3 MXD1 MYBBP1A MYG1 MYO1E MYOCD N4BP3 NAA25 NAA50 NAF1 NAGPA NAIF1 NAP1L4 NAT10 NBN NBPF15 NCOA5 NCOA6 NCOA7 NDUFA1 NDUFA3 NDUFA5 NDUFA9 NDUFAF1 NDUFAF8 NDUFB3 NECAB3 NEK6 NELFB NELFCD NEU1 NFE2L2 NFKBIL1 NFRKB NHERF2 NHP2 NIP7 NIT2 NKIRAS1 NKRF NLE1 NLN NLRX1 NME1 NME2 NME6 NMT1 NNMT NOB1 NOC4L NOD1 NOL11 NOL7 NOL8 NOLC1 NOMO2 NOP14 NOP2 NOP56 NOSIP NPLOC4 NPM1 NPRL3 NR1H2 NR2C2AP NR2F2 NR3C1 NRDE2 NRF1 NRGN NSA2 NSDHL NSF NSMAF NSMCE2 NSMCE4A NSMF NSUN2 NUCLEOLIN NUDT17 NUFIP1 NUP107 NUP133 NUP188 NUP205 NUP35 NUP43 NUP93 NUP98 OASL OAZ3 ODF2 OGDH OGFOD2 OLR1 OPA3 OPN3 OPTN ORC6 OSBPL11 OSTF1 OTUB1 OTUD6B OTULINL P2RX5 PA2G4 PABIR1 PABPC1 PAFAH1B1 PAFAH1B2 PAFAH2 PAK1 PAK4 PAM PAOX PAPOLA PAPOLG PARVB PBK PBLD PBRM1 PCF11 PCGF3 PCGF5 PCNX1 PCNX3 PDCD10 PDCL PDHA1 PDP2 PDS5A PDSS1 PDZD8 PELP1 PES1 PEX11B PEX13 PFAS PGBD3 PGGT1B PGK1 PHACTR2 PHB1 PHB2 PHC2 PHF1 PHF20L1 PHLDB2 PHRF1 PIAS2 PIEZO2 PIGP PIGW PIK3C2B PIK3CA PINK1 PIP4P1 PITPNM3 PKM PLAA PLBD1 PLD6 PLEKHA2 PLEKHG2 PLEKHJ1 PLK1 PLOD2 PLPP1 PLTP PLXND1 PMF1 PMP22 PMS2 PNPO POC5 POGLUT1 POLDIP2 POLDIP3 POLE3 POLG POLR1A POLR2C POLR2G POLR3H POLR3K POMK POP1 POR PPAN PPARD PPID PPIL2 PPL PPP1R11 PPP1R15B PPP1R2 PPP1R7 PPP2R5D PPP3R1 PPP5C PPP6R1 PRDX3 PRDX5 PRDX6 PRELID3A PREPL PRICKLE4 PRKAA1 PRKAR2A PRMT2IP PRMT5 PROC PROCR PROS1 PRPF18 PRPF19 PRPF3 PRPF6 PRPS1 PRPS1L1 PRPSAP2 PRR11 PRR5L PRRG1 PRUNE2 PSAP PSEN2 PSMA3 PSMA4 PSMA5 PSMA6 PSMB3 PSMC2 PSMC5 PSMD10 PSMD11 PSMD12 PSMD3 PSMD4 PSME3 PTBP1 PTCD1 PTGES2 PTGES3 PTGR3 PTK7 PTMA PTPN23 PTPN9 PTPRJ PUDP PUF60 PUS7 QRICH1 QSOX2 QTRT1 RAB11FIP3 RAB11FIP5 RAB18 RAB1B RAB35 RAB8B RABGGTA RABGGTB RABL3 RABL6 RAC2 RAD50 RAD51 RAE1 RALGPS2 RAN RANBP2 RAVER1 RBAK-RBAKDN RBCK1 RBIS RBM10 RBM17 RBM25 RBM28 RBM39 RBM8A RBMX RBMXL1 RCE1 RDH11 RECK REEP5 RELL1 RENBP REX1BD RFXANK RHBDD3 RHBDF2 RINT1 RIOK1 RMC1 RNASET2 RNF111 RNF115 RNF144A RNF146 RNF150 RNF215 RNF34 RNF40 RNF6 RNFT1 RNPS1 ROMO1 RPAP1 RPF1 RPL17 RPL17-C18orf32 RPL18A RPL22L1 RPL38 RPL6 RPL7L1 RPP30 RPP38 RPP40 RPS10 RPS24 RPS26 RPS4X RPS5 RPS9 RPSA RPUSD4 RRAS RRM2 RSBN1L RSL1D1 RSPH9 RSRC2 RTCB RTF2 RTL8C RTN4IP1 RUFY1 RUMY2 RUMY4 RXYLT1 S1PR5 SACK1B SAFB SAMD9 SANBR SAP130 SARNP SARS2 SART1 SART3 SBF1 SCAF8 SCAMP3 SCAMP4 SCHIP1 SCLT1 SCO1 SCRN1 SDE2 SDHC SEC23A SEC24D SEC31A SEH1L SELENOI SELENOT SEMA3D SEMA6B SENP6 SEPHS1 SERBP1 SERGEF SERINC2 SETMAR SF1 SF3B2 SFPQ SFXN3 SGMS1 SGPP1 SH3BGRL SH3GLB1 SHQ1 SIAH1 SINHCAF SIRAL1 SIRT7 SKA3 SKAP2 SLC10A7 SLC12A2 SLC12A4 SLC1A3 SLC22A5 SLC23A2 SLC25A16 SLC25A17 SLC25A20 SLC25A22 SLC25A38 SLC29A3 SLC2A8 SLC30A1 SLC31A1 SLC35A2 SLC35B3 SLC35B4 SLC35C1 SLC35D2 SLC35D4 SLC35F2 SLC38A5 SLC38A6 SLC38A9 SLC3A1 SLC41A1 SLC44A2 SLC52A2 SLC5A6 SLC6A15 SLC6A18 SLCO1B3 SLX4 SMAP2 SMARCA5 SMARCD1 SMC5 SMCO4 SMG8 SMIM13 SMIM15 SMIM7 SNN SNRNP25 SNRNP70 SNRPA SNRPB SNRPD3 SNRPE SNRPN SNU13 SNUPN SNURF SNX22 SNX5 SNX8 SOD1 SORD SOX17 SP2 SPAG7 SPAG9 SPATA21 SPATC1L SPCS2 SPECC1 SPEG SPEN SPHK2 SPNS1 SPOUT1 SPR SPRYD7 SQLE SQOR SRCAP SRP14 SRP68 SRPK2 SRRT SSC4D SSC5D SSRP1 ST20-MTHFS ST3GAL2 STEAP3 STIM2 STIP1 STK11IP STK26 STOML1 STS SUGP1 SUPT16H SUPT20H SUPV3L1 SURF2 SYNCRIP SYNJ2BP SYPL1 SYTL5 SZRD1 TACO1 TADA2A TAF1D TAF3 TAF6L TAPT1 TARBP2 TARDBP TARS2 TASOR2 TATDN1 TBC1D12 TBC1D2B TBCE TBL2 TBL3 TBX3 TCP1 TCTN3 TDG TDRD7 TEFM TEN1 TENT4B TERF1 TFAM TFAP4 TFB1M TFB2M TFCP2 TFE3 TFPI2 TFRC TGFBR2 THAP1 THAP10 THAP2 THOC1 THOC3 THOC6 THRB THUMPD1 TICAM1 TIMCC TIMM17A TIMM21 TIMM22 TIMM50 TIPIN TMA16 TMCC2 TMED1 TMED7-TICAM2 TMEM11 TMEM115 TMEM150A TMEM177 TMEM181 TMEM183A TMEM184B TMEM192 TMEM254 TMEM33 TMEM38B TMEM41A TMEM47 TMEM53 TMEM79 TMEM87B TMEM9B TMX1 TNC TNPO2 TNRC6B TOMM20 TOMM34 TOMM6 TOR1AIP1 TPGS2 TPI1 TPRG1L TRA2A TRA2B TRAIP TRAPPC12 TRAPPC5 TRIAP1 TRIM14 TRIM39-RPP21 TRIM59 TRMT1L TRMT2B TRPM4 TRUB1 TRUB2 TSC1 TSC22D4 TSFM TSHZ1 TSLIG3B TSN TSNAX TSPAN14 TSPAN31 TSR1 TTC7B TTC8 TTF1 TTLL12 TTLL4 TTLL7 TUFM TULP3 TULP4 TYMP U2AF2 UBA1 UBA2 UBA52 UBA6 UBAP2 UBE2B UBE2I UBE2L3 UBE2Q2 UBE2V1 UBE2Z UBE3C UBE4A UBIAD1 UBR3 UBXN8 UPF1 UQCC3 UQCRC1 URGCP-MRPS24 UROS USE1 USP16 USP36 USP39 USP53 USP6NL UTP15 UTP18 UTP25 UTP4 VAMP7 VAPB VARS1 VCP VDAC3 VGLL3 VPS25 VPS29 VPS35 VPS35L VPS53 VPS54 VPS72 VSIR WARS2 WBP11 WBP4 WDCP WDFY2 WDFY3 WDR12 WDR13 WDR18 WDR3 WDR33 WDR36 WDR44 WDR74 WDR77 WDR83 WLS WNT10B WNT3 WTAP WWP2 XBP1 XK XPC XPNPEP3 XPO1 XPO4 XPO5 XRCC4 XRCC6 XRN2 XXYLT1 YBEY YBX3 YDJC YJU2 YPEL5 YTHDC1 YTHDF3 YWHAE ZACN ZBTB12 ZBTB21 ZBTB3 ZBTB41 ZBTB43 ZBTB9 ZC3H13 ZC3H14 ZC3H18 ZC3H4 ZC3HC1 ZCCHC24 ZDHHC3 ZDHHC9 ZFAND3 ZFAND5 ZFP64 ZFYVE1 ZHX2 ZHX3 ZMAT2 ZMAT3 ZMYND11 ZNF106 ZNF112 ZNF121 ZNF133 ZNF181 ZNF189 ZNF195 ZNF200 ZNF202 ZNF207 ZNF280C ZNF32 ZNF326 ZNF331 ZNF358 ZNF37A ZNF384 ZNF414 ZNF484 ZNF518A ZNF526 ZNF530 ZNF544 ZNF556 ZNF653 ZNF655 ZNF689 ZNF696 ZNF74 ZNF749 ZNF841 ZNF92 ZSCAN12 ZSCAN21 ZSCAN22 ZSWIM3 ZSWIM8
